Gene lists read by software from the paper's tables and supplementary files (Rummagene). Names were converted to human gene symbols, whatever the organism studied; row order is not kept.

Genes (2491): PIN1, PSMA3, FAM120A, PTBP1, NDUFB6, KDM3B, TCOF1, MRPL14, PDXDC1, NT5DC1, YY1, ITGB5, CKAP4, EPB41L1, SERPINE1, CCT3, TMPO, BAZ1B, ADISSP, GNL3, SNRPB, CD81, PSMC3, PAIP1, CDC16, HEXB, TKT, PHPT1, TTLL12, SRSF3, C19orf33, CPNE3, CHMP4A, RNH1, MTPN, ANXA3, PEBP1, AIDA, CAPN1, ACTN4, SRP72, CUTA, HGS, SDCBP, ADAM9, NUCLEOLIN, GAPDH, RPS14, FBL, DHX38, VARS1, TMEM263, DECR1, ZNF207, SCO1, IPO7, RPS27A, TUBB8, MRPS23, EEF2, EEF1A2, SF3A3, CASP6, DNAJC9, JPT2, PSMA2, ALDH7A1, RPL6, ASAH1, TPD52L2, TOP2A, GLO1, PRKAR2A, XRCC5, SLC4A7, CNPY2, RPL15, PLOD3, EFL1, LARP1, DIAPH1, SRP54, GPC1, RPN2, FERMT2, GOPC, GET4, ABCC1, GYS1, NSF, GPRC5A, NEK9, PBDC1, RACGAP1, MCM2, NUDCD1, TRIM16, ENO1, PYGB, MRPS24, PSMA7, SEC22B, CTNNA2, VCP, EXOC5, FAM50A, TMX2, KGD4, CCDC124, GTPBP4, STMN1, CYCS, AP2M1, RPL35, CAPZA1, PSMC2, UBE2Z, ERO1A, RAB10, PRKAG1, RCC1, ARHGEF10, MAT2A, DBI, IDH3B, RPL31, CUL1, UBXN4, COX6A1, TSR1, CHP1, PITRM1, SRP68, ARRB1, APEX1, UBLCP1, SRSF1, PNPO, MTUS1, PFAS, HM13, VCL, AASDHPPT, PRPSAP2, CACYBP, HYOU1, ATAD3A, AKR1B10, TIA1, NCSTN, CLPTM1, DRG2, SUPT6H, DIP2B, UBA6, POLR2C, DARS2, HNRNPR, HGD, ME2, ATL2, PSMB4, HEXIM1, GFUS, FKBP15, RAD50, SRSF5, PCID2, IPO4, COPB2, YWHAB, MAGOHB, PYCARD, CSTB, HUWE1, LUC7L, S100A4, MT2A, RRP1B, HSPB1, NDUFA9, CLU, HNRNPF, AMFR, IRF2BP2, TMA16, POLR1C, COX4I1, DDX56, GARS1, DCXR, TRIP6, LYPLA1, NFU1, PFDN6, NCBP1, MYBBP1A, ILK, CTNND1, DYNLT1, STIP1, RPL7A, PPP5C, ANKFY1, SNRPF, TIGAR, EIF3I, FLAD1, ATP6V1E1, RPS7, XPNPEP1, RTN4, FDPS, NNT, DSTN, XRCC1, DPP9, USP15, CAPNS1, MIA2, IST1, NLN, MRPL43, VPS36, SDHB, USO1, TXNDC9, GNA11, MRPS5, PLP2, CSTF3, ABCG2, ARHGEF1, SKP1, NME3, EIF4B, MARCKS, TIMM44, HNRNPUL2, EIF2B4, KPNA2, RAP1GDS1, RPL32, MOGS, PSMB2, LAMTOR5, CTSC, YARS2, RRBP1, CPOX, PMVK, ANXA6, PAFAH1B3, UPF1, LSM3, ACTL6A, STAT3, DHX30, MRPL27, PRPS2, EIF4A3, TBC1D5, CCDC22, LMAN1, CS, DHX15, PDLIM1, ARL8B, RPSA, SPAG9, AP1G1, RHEB, MAP7, DDX52, SPATS2L, PRDX5, ACAT2, KYNU, FABP5, PLAA, GMPPA, DNAAF5, RPL24, SEC13, TSLIG3B, MEPCE, EPN1, PLEC, RTCA, EIF2S1, FAM107B, DHX29, ABCF3, MTX2, SON, OCIAD2, AIFM1, MCM6, CTSA, SWAP70, HMGA1, NTPCR, RNPS1, DNM1, MYO15B, GNAI2, POLR1A, GTF2I, TSG101, SMC4, TXNRD1, HTRA1, DDX39A, MYH9, QKI, OGT, HSPA9, SLC27A2, RAB6A, TPT1, NNMT, PREB, SUB1, ATXN2L, MYO3B, HK1, MBOAT7, THOC5, TMEM214, TCEA1, BASP1, RPS25, RTRAF, XPO5, PGD, MRPS35, SGPL1, PTPN23, COIL, ATE1, MCCC2, U2SURP, NUP35, GFPT1, KIDINS220, ARHGAP5, SLC25A10, SMARCA5, SCO2, ITGB1, RPL27, IQGAP1, ACAA1, XPOT, POLRMT, ANAPC7, COPS8, ETF1, ATP5MK, LNPK, DRG1, NAA50, GLYR1, PSMD12, TRIP13, PPP1CA, VPS33B, PRRC2C, ERH, NCEH1, CAPRIN1, GORASP2, RAN, RPL27A, NUBP1, DDX23, EPS8L2, S100A10, G6PD, RAB27B, PGRMC1, NUCB2, GALNT2, PTGES2, CAT, DDRGK1, RBM12B, PSMB7, TMEM14C, NDUFA6, SH3GLB1, UBQLN1, CMPK1, MCFD2, NAT10, PLIN3, NME2, RPS15A, POLR2I, HSD17B10, NDUFS5, MOV10, SDHC, ATP2A2, COPS5, SUCLA2, ELOB, ITGA2, CD2BP2, TTC1, HDHD5, OGDH, GNB2, CLTA, CDK1, TFG, RPLP1, PNPT1, POP1, HNRNPA1, SKIC3, IGFBP4, IPO5, CTNNB1, HMGB1, PCYOX1, DNPH1, NRBP1, PYCR2, SLC25A3, RALB, LUC7L3, SEC23IP, BSG, TBL1XR1, TPM3, CUL4B, NME1, TNS3, ZC3H18, GFM1, HSDL2, PLOD1, MBNL1, PPP1R12A, PBK, CAMK2D, MCM4, TRNT1, MTHFD1L, LIMD1, EML4, MRPL24, CNDP2, M6PR, TJP1, ALDH1A3, SEPTIN9, CARM1, SF3A1, DYNLRB1, GART, EIF5, SMARCC1, FAM114A1, TGFBI, NIBAN2, SNTB2, AHNAK2, CDC42, AAAS, PRSS23, GNB1, PPM1A, HS1BP3, PALLD, MAP1B, DNAJB12, CFL2, SMARCA1, GLRX3, COPS2, LRRC59, CHD4, MCAT, TRMT10C, DRAP1, ERGIC1, SSRP1, ALDH9A1, UTP6, COPA, BROX, COMMD8, JMJD6, SURF4, UQCRC1, RFC5, ARF5, ITPRIP, POLR2A, TP53I3, TBL2, TWF1, STOM, STX5, EIF2S2, PRPF8, RPLP2, AK3, TXNL1, RAP1B, PTGFRN, PIP4K2C, CSDE1, CAVIN1, PAFAH1B2, DOCK7, QDPR, BAG3, LMAN2, ACTR2, STK10, RAB18, CMBL, MGST1, ADAM10, PDIA4, RAP2B, ATXN10, CBX3, OGA, DCBLD2, HMGCS1, ARF6, ATAD3B, PSMC4, RPL21, TUBB3, HMGB2, BCAP31, PGRMC2, NOP56, MGLL, HNRNPH1, FADS2, ASPH, CD109, NLRP2, ARPC3, PPM1G, MAP3K20, DDX39B, SMARCC2, BCS1L, MVP, BPNT1, ANP32E, FAF2, IGF2BP3, TTN, EZR, BCAM, MYO18A, THUMPD1, AP3D1, PSME1, RPS11, SEC31A, NUP133, PSIP1, LRPAP1, AP3M1, MCM7, AXL, RELA, KHDRBS1, AGPS, AKAP13, AKR1A1, GLS, SLC25A13, FNTA, HIBADH, PTPN11, CYFIP1, PDCD6IP, GPI, SAMM50, UTP20, DCPS, ALDH3A2, PEPD, PNO1, MYADM, TOP2B, PTPRF, PI4K2A, PGM1, PAK4, FLII, GRAMD1A, SYNCRIP, STIM1, TMEM33, EBP, HSP90AB1, PFKM, STOML2, ATP6V1C1, GSR, CD38, RAB34, ITPK1, IARS2, TMX3, H2BC14, TPM4, POLDIP2, SAR1B, DNAJB1, PSMD7, ABHD14B, TOMM70, S100A13, PSAP, IRAK1, CLPB, MED15, SEC24A, SPG21, PDE12, VPS4A, CARS1, ARPP19, GGT1, PITPNB, PPP1R7, PWP1, CYB5A, TSNAX, TMEM167A, SNRPD3, PPP2R2A, POFUT1, SUPT5H, PRKAA1, CCT5, HNRNPDL, CALR, PLXNB2, PLAUR, NME4, STAMBP, RAC1, SRSF9, MAP2K6, U2AF2, MCCC1, SLC2A1, GALNT1, ZNF787, MRPL46, PPFIBP1, ZC3H15, RDH10, GAPVD1, PARN, ATIC, NPM3, EMC2, UCHL1, USP47, SMS, KLC2, IMP4, TPP1, FN1, SCRN1, BAZ1A, FKBP10, MRPL12, BAG2, HSDL1, ARL2BP, TMEM70, USP22, CD55, PRKCA, SNRPD1, HIBCH, NOLC1, CCT8, BOP1, ATP5F1B, LRRC40, EMD, RPS6KA3, TM9SF4, FN3KRP, TOR1B, CTBP1, DDAH2, CPSF6, SAMD4B, ACP1, MTHFD1, COG7, HNRNPH3, PARP4, MTCH2, GOT1, HSP90B1, CSNK1A1, EIF3D, ERLIN1, UGDH, STX4, UBTF, GSTO1, LAMC1, HINT1, VPS4B, SYNM, DDX18, LPCAT1, SMYD3, LMCD1, UQCRFS1, CCAR2, FXR1, TXNDC17, RPS23, PPP2R5D, SUPV3L1, FARSB, NDUFB4, PRKCSH, CD99, TCP1, RAB21, EEF1A1, CUL3, RUVBL1, PIGS, GALNT10, RBM28, EIF4A1, SYNE2, DNAJC10, ATG5, ETHE1, SCCPDH, MTA2, PCNP, ANP32A, FKBP3, HAGH, UQCRC2, TMED9, RRAGC, MCTS1, RCC2, LPP, MYOF, CAV2, RPS27, NOP2, NOL3, SNX5, COPS6, APLP2, ALDH3B1, YARS1, ELP3, PRPF19, SF3B6, MRI1, GSK3A, SRPK2, COQ9, UBXN1, PTGR1, DHX37, CPNE1, GSTK1, EPB41L2, NUCB1, RPS3, GTF3C3, NDUFA8, GALNT7, TRIM47, RPL23, ACO1, ARIH1, DAZAP1, PREP, PARK7, AARSD1, GCN1, PFN1, NDUFB10, RHOT2, GALK1, PSMD13, TKFC, DDX21, BRIX1, SRP9, CPD, GNL2, AFG3L2, SPCS2, CLIC4, ACSL3, XRN2, VIM, DHTKD1, DDX42, ANXA4, ATP6V1B2, APMAP, TIMM50, ARPC5, ALDH2, RAVER1, MRPL17, RPL28, P4HA2, CLIP1, NSDHL, ZMPSTE24, CTPS1, EDF1, ATG7, HSPA8, VPS26A, HNRNPAB, PA2G4, POMP, RPS20, NDUFV2, GTPBP10, NUMB, DNM2, LAP3, SEC23A, BANF1, COPE, CNTN1, SLTM, CMAS, AP2S1, G3BP2, PLPBP, SLC12A2, TMED2, EARS2, RPLP0, RSU1, TRAM1, AGR2, AP3B1, RO60, DNAJA3, NUP205, EIF3E, HADHA, DNAJC13, GPS1, CFL1, DPYSL2, AQR, LRBA, DPY30, ZNF326, COPB1, SNX3, EIF2B3, PAPSS1, PSMF1, NKRF, ST13, SPCS3, CIAO1, RAB14, DOCK10, EXOSC7, NUDT4B, TWF2, UBE2N, PRMT1, UBA3, MRE11, RETSAT, DPM1, G3BP1, YBX3, ACTR1A, LPGAT1, GLB1, RPL22, CDV3, LCLAT1, BAIAP2L1, PDS5B, CANX, THOC2, RPS24, DYNLL1, MRPS18B, RPS29, RAB2A, ARPC1A, GNA13, GPD2, NDUFB3, GCNT3, ECHS1, CPS1, MYL6, AP2A1, YBX1, NT5E, HARS1, PRKAR1A, ZYX, FASN, RPL17, GSPT1, EMC7, RIC8A, DLAT, TATDN1, NPLOC4, ODR4, SEC11A, SNRPC, TMOD3, PSMC6, METAP2, RFC1, NUP93, HSPA1B, COPS4, HSPA4, EIF2D, EBNA1BP2, PPME1, FUS, SPR, NTMT1, SARNP, LRPPRC, MISP, COXFA4, ADSL, ASNS, DNAJA1, SF3B3, NDUFA13, PLIN2, MPST, NDUFS3, SLC16A1, GTF3C4, FUBP1, RPL7L1, LGALS3, NUP160, IDH3G, H2AZ2, CAVIN3, MFF, TMSB10, PSMB8, ITGA3, OVCA2, MYO1E, PES1, SMC2, COA3, SCRIB, ACO2, TUBA1A, CAST, CENPV, CTSL, CNP, ZC3HAV1, NUFIP2, STX8, LXN, EXOSC10, TSFM, NUMA1, NUP210, EMG1, COTL1, PDCD10, ALDH16A1, CES1, CLIC1, PRXL2A, RANBP1, PRKDC, DHX16, PPP2R5E, RDH14, DSG2, ENOPH1, MRPS9, COQ8B, ARHGAP12, RPL10, ALDH18A1, DCUN1D5, MPRIP, HSPA4L, PGM2, CAV1, TOP1, GDPGP1, EEF1D, TBL3, YWHAG, URB2, GIGYF2, PPM1B, ENO3, SNRPD2, CORO1C, PIH1D1, NPM1, EIF5A, ARCN1, SRRM2, TBCE, NUP98, H3C13, VDAC2, PDLIM7, ESYT1, NAMPT, SRSF11, PLS1, IDI1, CNN3, TST, COMT, ELP1, SF3B2, HMOX2, NCKAP1, IAH1, RPS13, NPTN, CPSF1, LACTB2, ANKRD28, ARHGAP35, UCHL3, ITGA6, TSPAN6, ARRB2, RCN1, BCLAF1, PTPRJ, AGFG2, MET, ACOT9, TOMM22, CDC42BPB, THOC3, SMYD5, MSH3, MRPL42, LRRFIP1, RPS28, FADS1, SLC25A1, TEAD1, FUBP3, ARHGDIA, ECE1, DDX47, YWHAH, RPAP3, ATP5MG, ATP5F1C, PSME2, PRPS1, ME1, GRB2, VDAC3, WDR43, SLC16A3, CCT2, RBPMS, TK1, CALD1, RPL35A, SMC3, SCP2, INA, HNRNPM, JPT1, BOLA2B, PTPN1, DDT, PRPF4, IMP3, TUBA1C, RNF213, WDR82, ERP44, UBR5, CRIP1, EFTUD2, CTPS2, HSPA2, OSBPL11, NDUFS1, ATP5PB, CTSB, LETM1, SUMF2, TXNDC5, PPCS, YWHAZ, PGM2L1, SEPTIN7, MICU2, SLC30A1, SNX6, TRIM25, IFI35, TMEM245, CYC1, BTF3, MARK2, CPSF3, ATP1B1, CTNNA1, GSTZ1, NDUFV1, PDXK, UBE2H, H2BC21, SFXN1, SDHA, MGAT2, ATP5F1D, PHGDH, PLD3, ABCC4, PSME4, VPS25, WDR55, NAGK, STAM, ARPC4, REEP5, GCLC, RUFY1, EIF4G2, PICALM, GMPPB, TMED7, SRSF7, LIMS1, EDC4, RPS2, PSMD2, PTPA, NAP1L1, H1-10, MCU, MAN2A1, MRPS34, AIMP2, TEX10, HLTF, STRA6, KLC1, UTP15, CTTN, KPNA4, PPP1CB, CD59, PRDX1, NUDCD2, ALDOC, VDAC1, PSMD6, DDX46, ARSL, DHCR24, PABPC4, MLEC, SERBP1, RPL38, CDIPT, ABR, DNAJB4, DDX19B, RBBP7, NUDT21, SH3BGRL3, MEMO1, DYNC1LI2, CA12, ATP1A1, PWP2, CTBP2, RPL18A, NUDT5, GTF2F1, SMARCE1, HMGB3, ANXA7, NOP16, WDR18, MIPEP, HAT1, PRDX6, METTL1, P4HB, STUB1, PSMA6, MRPL50, SRM, SPTLC1, STAU1, TPM1, CRIP2, TARS1, MACROH2A1, LYPLA2, MRTO4, DUSP3, FKBP1A, NOSIP, OPA1, IDH3A, CCDC6, PIGT, BCAT2, ALDH1A1, GET3, RER1, CHMP4B, DHCR7, RRS1, NOC2L, EEA1, PGAM5, ACTG1, EIPR1, NUP107, CAPZA2, SBDS, RBM39, CD70, CELF1, MYH10, SUPT16H, DBNL, UCK2, REXO2, DHFR, XRCC6, IPO9, ATP5MF, PUS7, SORBS3, LYPLAL1, AHNAK, HSPH1, NUTF2, SUCLG1, MAP2K4, RABGGTA, NDUFB9, ACAA2, NT5C2, SMC1A, CLN6, CSNK2A1, GNPNAT1, RPL3, TOR3A, EIF3G, CRYZ, DHX57, ARHGAP1, IREB2, THUMPD3, PARVA, MID1, ADA, PDAP1, TOM1L1, ATP5PD, RPL4, RAB8A, CKS2, RBM4, FTH1, VAPB, FH, CPPED1, RPL18, ITPR3, CDH2, CCT4, NXF1, RAB1A, CNOT12, SHMT2, AACS, SULT1A4, EIF3H, RPS18, PSMD10, NMD3, AKR7A2, FLNB, RTCB, POLR2E, RING1, AKAP12, MYO1B, ACLY, DUT, CMIP, ACSF3, CCAR1, RHOG, PLA2G4A, EIF3A, SEC63, SSB, SERPINB6, CD2AP, OAS3, FKBP9, DNAJC7, UBE2I, NENF, DYNC1H1, ATXN2, FSCN1, ADK, TRMT112, RPS19, NDUFA12, UCHL5, FKBP11, HDGFL2, RPP30, BID, RANBP2, TBC1D2, ANP32B, PSMB3, RAB9A, PC, RPN1, PSMC5, DTYMK, CTNNBL1, RIOX2, PDIA3, RNPEP, PAF1, UBR4, TRIM28, RPL34, TUFM, CYB5B, MRPS17, LYAR, MCM5, NUP54, TPP2, SHMT1, TECR, PSMD1, DNAAF10, PCMT1, TXNDC12, COPS7A, MRPS27, HACL2, HSBP1, NRP1, ARPC2, NIPSNAP1, STT3A, ANTXR1, TBCB, GOLGA3, AKR1C2, NQO1, PTRH2, TPD52, MEAK7, ITGB4, TOR1AIP2, DPY19L1, TIPRL, PSMC1, LONP1, XPO1, RPP40, RPL19, NARS1, PDCD5, SRXN1, EIF3B, CCS, C1QBP, RPS3A, SRRT, QNG1, UBE2V1, KPNA3, MIX23, ERAL1, PSPH, CCDC47, MOB4, VPS29, SLC38A2, DARS1, FDFT1, KARS1, COLGALT1, CZIB, DCTN2, CDC5L, ARHGAP17, SSR4, HEXA, CYB5R1, ANO6, EXOC7, VTA1, CORO1B, TBC1D15, ITGAV, BAX, TXN, RPL7, UBE2O, HNRNPL, PDCL3, RAB11FIP5, EWSR1, RARS1, MAP4K4, PAFAH1B1, SEC16A, AGRN, STAT6, RPS16, LOC102724594, CYB5R3, NPEPPS, JUP, ADGRG1, SACM1L, PYCR1, GPAA1, MRPL47, SNX1, CDS2, PGM3, OCIAD1, RUVBL2, PACS1, SHTN1, STT3B, ACADM, RPL11, DYNC1I2, GRPEL1, DNPEP, SLK, DDX54, DAG1, PCBP1, ETFB, BRCC3, RHOT1, HDGF, UTP18, LDLR, ACTR1B, IMMT, CARS2, SRRM1, SYAP1, MON2, MACROH2A2, CHERP, SLC25A11, SNAP29, RPL14, RDH11, DPYSL3, NMT1, EXOSC3, UFL1, SEH1L, LRRC47, WBP11, HEBP2, DCPH1, CCDC97, SART3, PSMA5, PUM1, HERC4, FTO, NAA15, SRPK1, LAMP2, EIF2B5, CARHSP1, FLNA, YKT6, RBBP9, NIFK, RBM17, HMBS, ACADSB, SLIRP, KPNA6, MRPS7, EXOSC1, MESD, HMOX1, ROCK2, PRMT5, SFN, SERPINB9, PFKL, NDUFA10, RAB5C, CPLX2, METTL13, PTBP3, EIF4G1, LASP1, ELOC, EIF4H, FLOT1, TM9SF3, PDHB, SEPTIN10, DLST, ACBD5, IGBP1, CIAPIN1, ATP5PF, ACTR10, BYSL, FTL, TMEM9, PLS3, GSDME, TOLLIP, YME1L1, SARS2, EPHA2, HKDC1, OSBP, PPP2R1B, RBM3, CLPX, CFAP20, TBCA, RPL36, MTREX, PSMA1, EXOSC2, ATL3, NUP155, IGF2R, TPI1, ELAVL1, PTCD3, CTCF, FKBP4, GLUD1, HP1BP3, FTSJ3, CCT6A, VPS45, SUGT1, RPS5, VAPA, IARS1, RBM47, CRK, CRTAP, TOR1A, BZW2, SLC29A1, SART1, RALA, MRPL16, NUP85, NOL6, EEF1B2, SEC24B, WDR75, PARP1, RETREG3, GBF1, NCAPD2, EMC1, PPP2CA, WDR36, TMEM256, EIF3K, TBCD, CSNK2B, PRKRA, TRMT61A, SF3A2, CDK2, NAA25, AKR1B1, BLMH, EIF2B1, PNPLA6, NIF3L1, ADH5, TES, COMMD9, CSNK2A2, PSMD14, AMIGO2, TM9SF2, LDHA, YWHAQ, SRSF2, FAR1, MPDU1, MSN, TUBA1B, MKI67, TOMM40, PAPSS2, ILF3, PABPC1, RAB32, NCOR2, PPID, NAE1, FXR2, NOL7, HECTD1, ALCAM, MAPRE1, GOT2, SLC4A2, KIF5B, UBAP2L, CDC37, SRC, PAICS, CALCOCO2, MCM3, SCD, DUSP12, SEC61A1, SHC1, CBR1, METAP1, PSMD5, TIMCC, AKR1C1, LLGL2, MAP1S, ECI1, SF3B5, RPL26, PMPCA, NSUN2, SF1, IMPA1, FLOT2, ARF4, GPX8, CAP1, CLINT1, SYMPK, CAVIN2, GSTP1, KPNB1, NFS1, GBE1, DNAJC11, RRP12, LAMTOR1, MDH1, PAPOLA, ATP5ME, PVR, ACSS2, SNRNP70, CYP51A1, APEH, NDUFS4, DAP3, SEC24C, GALE, RPL10A, YLPM1, DHRS7, AGFG1, KIFC3, AIP, POLR2B, HNRNPA0, COPG2, AP2A2, DDX27, EXOC4, SLC25A5, RPL29, AATF, NOL10, ACADVL, EIF2S3, SLC3A2, PKM, AHSA1, RPS9, SDF2L1, GTF2E1, CEACAM6, UMPS, MTDH, NUDT9, IGF2BP1, SCFD1, DDB1, ABCF2, LDHB, PFKP, RECQL, CSTF1, DNM1L, PPIH, CDA, APP, CEBPZ, HTATSF1, NELFB, RIF1, MRPL37, EEF1E1, ACTN1, BLVRB, BCAS2, HSPD1, FASTKD4, LIN7C, PATL1, ACTA1, NSFL1C, EPRS1, UROD, HPCAL1, IL18, GLRX, PSMB6, INF2, GSK3B, RPS17, TUBB4B, NUP62, STRN, BUD31, PRPF3, NHLRC2, PHB1, MAGED2, PSMD9, UBE2M, GRN, SYNGR2, MRPS11, BUB3, TSEN34, DEK, PRPF31, ATP6V1H, GRWD1, SRSF6, RPL8, EIF3J, EIF2AK2, P4HA1, CKAP5, RPS12, SERPINB1, WARS1, UBE2K, CPSF7, DDX5, TLN1, ELMO2, S100A6, TFRC, CUL4A, DCAF13, CMSS1, RRM1, GLRX5, RFC2, ATOX1, NRDC, ATP5PO, CLASP2, RPL13A, MVK, ADSS2, CAND1, PDLIM5, ATP1B3, KHSRP, CTR9, COX6B1, TACC2, MSH2, CDH17, PGLS, ACTR3, LIG3, SF3B1, PCBD1, STAT1, CD151, NDUFA2, DDOST, NUDC, RCN2, KRT18, MFGE8, SPNS1, ESYT2, DCTPP1, PEA15, TNFAIP2, ADAR, DDX17, PSMB5, NIPSNAP3A, GPHN, ARL6IP5, FIS1, DYNC1LI1, UACA, LARS1, CNBP, ANXA1, AP2B1, EIF1, SND1, IMPDH2, HPRT1, HDAC1, DHX9, RALY, AKR1D1, PUM3, CERS2, HEATR3, PHF5A, HSPE1, CSE1L, RSL1D1, PSPC1, PLOD2, SKIC8, COPG1, LUC7L2, PCBP2, PDHA1, DOCK5, PFKFB3, TMSB4X, VPS28, XPO7, PITPNA, SEPTIN2, STK24, COPS3, EEF1G, RPS10, TXLNA, EIF5B, ATP6V1G1, ILF2, SLC44A1, TNPO1, LACTB, RHOF, COQ6, ZFPL1, NAXE, CAD, ANXA2, PGAM1, ADI1, SOD1, GANAB, MYL12A, ARL2, METTL16, PNN, MTX1, NDUFS8, NDUFB7, NASP, PGK1, AIMP1, MTPAP, RACK1, TMT1B, PRDX4, TIMMDC1, GMPS, ARFIP1, PSMD3, SAE1, DNAJA2, MPZL1, NAPA, PRRC1, CAPG, PYCR3, ALDOA, VPS13C, NHERF1, ALYREF, UFC1, SQOR, MORF4L1, LSM14A, NRP2, EHD2, SMU1, CHORDC1, SH3PXD2B, GCSH, TNPO3, PDIA6, LBR, ASCC3, ABHD12, PIR, MRPL39, SET, USP9X, SRSF10, SH3KBP1, IDE, SQSTM1, CSRP1, BKGD, CD44, USP8, SRPRB, VPS35, PFN2, NR3C1, UGGT1, GCLM, PTPN9, ESD, GDI2, RPL30, TUBB, SNRPA1, TOR1AIP1, RBM14, VASP, HNRNPH2, HSD17B4, USP14, FKBP2, CAPN2, RAB11B, CALU, PPP2R5C, NCAPH, PRDX3, GOLIM4, RPL5, PXN, THRAP3, TPBG, UFD1, NEDD8, ERP29, NANS, NHP2, PMPCB, LMNB2, GIPC1, WDR1, LARP4B, MYO1C, ARF1, UPP1, PTRHD1, RANGAP1, FAT1, MRPL13, S100A11, CRKL, LMO7, USP10, NEU1, RPS26, SGTA, CYP24A1, HSP90AA1, DHX36, NOC4L, LEMD3, MAP2K1, TIAL1, DDX3X, DPP3, NRCAM, LAMP1, USP39, ARHGEF7, PSMA4, TAX1BP3, RNF40, SPINT2, ZC3H14, ANXA13, SIN3A, ANKLE2, TMCO1, AGK, RPL12, CAP2, UBA2, PCNA, EXOSC5, MATR3, MAP2K2, EIF2B2, NQO2, NDRG1, PACSIN2, SNX8, NFKB2, RPA2, HARS2, PTPN12, ABCD3, DSP, PPP6C, TCIRG1, PSMD11, GOLGB1, CTSD, TFAM, LMNB1, DIS3, HSD17B11, CHTOP, VAT1, DBN1, LEMD2, SNRPA, DDX1, GMPR2, SEPHS1, MINPP1, HNRNPU, CAB39, EIF3L, GABPA, EGFR, HNRNPK, MGST3, NDUFB11, AARS1, IDH2, LAMA5, OLA1, EPS8, IQGAP3, BAG6, BMS1, NIP7, ACOT7, MRPL44, STXBP2, FMR1, CRAT, AK1, SNX27, PLRG1, TCERG1, TAGLN2, NGDN, USP7, CLUH, SSBP1, DHRS3, TACO1, PSMD8, PTMA, ELAC2, SLC4A1AP, AP1M1, HYPK, EIF4E, SERPINH1, ERLIN2, NDUFA5, PIN4, RPL23A, CSTF2, TUBA4A, PPP2R1A, PHAX, MTOR, ECI2, MAP4, EIF3C, SCARB1, NUP88, SEL1L, CLTC, PPIF, DDX24, RCL1, QSOX2, SDF4, TSLIG3A, TMEM43, MRPL49, TUBB2A, GAA, MIF, HEATR1, MOB1A, MTHFD2, FAH, MRPS16, SEC23B, RAI14, WASHC4, RPF2, RRAS, BCCIP, ALDH1B1, MMS19, ETFA, HECTD3, DIABLO, PSMD4, CDK5, SLC1A4, TALDO1, NOC3L, TPR, OAT, PUF60, HCFC1, SFPQ, ABCE1, NUP58, CBX5, NSUN5, SNRNP40, PSMB1, HSPA5, PIK3C2A, ACSL4, TPD52L1, HSPBP1, USP5, PSAT1, NCLN, MRPS22, CHCHD3, LANCL1, UQCRH, DTD1, GNE, MPHOSPH10, HNRNPD, CYRIB, PRPF6, TOR4A, HNRNPA3, RPRD1B, ADPGK, GRHPR, ARL3, RBBP4, UGP2, RPS6, AAK1, GDI1, PYGL, PHB2, TRAP1, UBE2S, IDH1, FDXR, YWHAE, LMNA, ACBD3, ENO2, STXBP3, TAF15, GEMIN4, RHOA, PDE4D, RELCH, RAB7A, HNRNPUL1, RAB3GAP2, RPL37A, SEPTIN11, SLC7A5, CIAO2B, PGP, LCMT1, POLD1, PROCR, GALM, PPIA, ANXA11, BCL2L13, CCT7, SUCLG2, AKR1C3, NAP1L4, SNRPE, NDUFS2, MYO6, RBM25, HINT2, RPS15, RRP8, PTMS, RBM12, EHD1, PPA2, MPI, PSME3, PTGES3, TNFRSF1A, PPP3CA, EIF3F, BZW1, SDSL, HPGD, IKBIP, DUSP23, TMX1, SLC39A14, CALM3, RPS8, API5, PRPSAP1, RAD23B, PPA1, WDR3, ACSL1, HNRNPA2B1, DNAJB11, EPHX1, MAVS, RBMX, PCK2, MSH6, ITPA, RPS21, PDCD6, ATP5F1A, RDX, MACF1, SLC25A24, ABCC2, HTATIP2, GSS, TRAFD1, GEMIN5, SRI, SCAMP3, PPIB, NONO, RFC3, SMCHD1, SNRNP200, SAFB, NAA10, ZC3HC1, FEN1, JAK1, NUP188, DCTN1, ATP2B1, DDX6, CUL2, RAB3GAP1, NUP43, ZNF579, ACOT1, PNP, ABCC3, MANF, BIRC6, NDRG3, RBM8A, HSPA14, KTN1, AHCYL1, NPC1, CPT1A, NUP214, PDCD11, SLC1A5, PPP1R8, ECH1, TUBB4A, AP3S1, RPL13, AP1B1, PFDN2, DERA, DLD, TARDBP, AKT2, CAPZB, SRA1, OXSR1, ACTB, ACACA, FAHD2A, MAPK1, SFXN3, TRIP12, PRORP, GLG1, RAB1B, HEATR5B, LNPEP, CNOT9, RRM2, LTA4H, STRAP, CASK, UBE2L3, POR, TGM2, UNC45A, RAD21, OSTF1, SPTBN1, ATP6V1A, FARSA, LSM2, MRPL38, PFDN5, PRPF40A, ODAD3, RIMOC1, PDS5A, HNRNPC, TSN, UBA1, CCDC86, ARL1, VBP1, WDR77, ASB9, HDLBP, OAS1, HEBP1, EIF2A, NIT2, THOC6, SOD2, EIF3M, LGALS1, GTF3C1, HADHB, ARPC1B, SORD, MRPL15, HSD17B12, ACOX1, NUP50, CYP2S1, NOP58, SLC25A6, GOLGA2, GINS3, ZNF428, L2HGDH, MYDGF, AK2, COX5B, FHL2, GNAS, TRA2B, MRPL4, PRKACA, SNW1, UTP4, ATP13A1, APRT, TACC1, MRPL3, BLVRA, GNPDA1, YTHDF3, CNN2, GOLT1B, LAMB1, SPTAN1, ABCF1, PCYT1A, SQLE, RPS4X, LARP4, ZFR, MAT2B, TUBB6, SNU13, BTAF1, ERBIN, AHCY, MDH2, HACD3, CHCHD4, ERMP1, LPIN1, TRMT1L, TMED10, EFHD2, DKC1, PON2, NOL11, PELP1, NDC1, EIF6, RPA1, NEDD4, ARFGAP1, GLOD4, CNOT1, PHF6, ACAT1, OTUB1, NUP153, CYP4F11, GIT1, SNX2, PPP6R3, ALDH3A1, ANXA5, UBE2L6, ACIN1, ECHDC1, NCAPG, PAK2, COX6C, COASY, HNRNPLL
Column: ao3c09983_si_003.xlsx-Table_2-Genes

Paper: PMC11170650
